Paper: PMC5681311
Gene lists read by software from the paper's tables and supplementary files (Rummagene). Names were converted to human gene symbols, whatever the organism studied; row order is not kept.

Column: main.nxml--Formula
Caption: The evaluated properties of FUR ODTs were shown in **Table 5**  Properties of FUR oral disintegrating tablet formulationsF1F2F3F4F5F6F7F8F9
Genes (7): ATP5PF, F2, F3, F5, F7, F8, F9
